Gene lists read by software from the paper's tables and supplementary files (Rummagene). Names were converted to human gene symbols, whatever the organism studied; row order is not kept.

Genes (12): AKR1C1 AKR1C2 AKR1C3 GFPT1 GOT1 GOT1L1 GRIK2 HK1 HK2 LDHA LDHB LDHD
Column: main.nxml--Gene
Caption: were synthesized by Shangya (Hangzhou, Zhejiang, China). The sequence of primers is provided in **Table 2**  The oligonucleotide primers for qRT-PCRAKR1C1AKR1C2AKR1C3GOT1L1GFPT1GRIK2GOT1HK1HK2LDHALDHBLDHD

Paper: PMC9034391
